Paper: PMC6603231
Source: Rummagene, which extracts columns of genes from supplementary tables. Genes are given as human symbols even where the study used another organism, and not in the table's order.

Column: fgene-10-00582.nxml--Gene
Caption: their frequency in the whole sample and the Hardy-Weinberg equilibrium values is summarized in **Table 2**  SNPs with MAF ≥ 0.02 observed in the NGS studyFCER1AFCER1GRXRGGCIL13IL4RXRBCYP2R1MS4A2VDRIL4RCYP24A1IL13RA1
Genes (13): IL4, GC, FCER1G, CYP24A1, RXRB, CYP2R1, IL13, RXRG, IL4R, FCER1A, IL13RA1, VDR, MS4A2
